Paper: PMC4783471
Source: Rummagene, which extracts columns of genes from supplementary tables. Genes are given as human symbols even where the study used another organism, and not in the table's order.

Column: cr201622a.nxml--Gene_Symbol
Caption: ILF3, and proteins involved in RNA binding and splicing, including heterogeneous nuclear ribonucleoproteins (hnRNPs; **Table 1**)  Proteins associated with saP21 identified by MS following ChIbRP§STAU1ILF3EIF2C3EIF2C2PABPC1HNRNPA2B1HNRNPH1HNRNPMPCBP2SFPQCTR9RHAHIST1H2AB/EUBBNPM1EIF4A1EEF1A1ACACBENO1ACACAALDOAPKMPGK1HSP90AA1HSPA1A/BHSPA8ANXA2P2ANXA2TUBB4ATUBBVCLACTBPLECFLG2FLNATUBA1BRPSARPS2RPL7PIGROSBPL1ASTATH
Genes (39): SFPQ, HNRNPH1, FLG2, EEF1A1, ACACA, EIF4A1, PIGR, DHX9, VCL, FLNA, HSPA8, AGO3, ALDOA, PKM, HNRNPA2B1, STAU1, ACTB, STATH, TUBA1B, ANXA2, RPS2, PLEC, PCBP2, UBB, OSBPL1A, RPL7, HNRNPM, TUBB, PABPC1, ACACB, PGK1, TUBB4A, NPM1, RPSA, ILF3, HSP90AA1, CTR9, AGO2, ENO1
